Gene lists read by software from the paper's tables and supplementary files (Rummagene). Names were converted to human gene symbols, whatever the organism studied; row order is not kept.

Genes (22): NLRC5 NLRC4 NLRP2 NOD1 CIITA NLRP1 NLRP4 NLRC3 NLRP11 NLRP12 NLRP5 NOD2 NLRP14 NLRX1 NAIP NLRP10 NLRP13 NLRP8 NLRP6 NLRP7 NLRP9 NLRP3
Column: v319.xml-Table_1-NLR

Paper: PMC11171412
